Source: Rummagene, which extracts columns of genes from supplementary tables. Genes are given as human symbols even where the study used another organism, and not in the table's order.

Genes (44): AURKA, CDKN3, TMPO, PDLIM4, KIF15, DSCC1, DIXDC1, CCNB1, CCNB2, LRRC59, HMMR, BRCA1, GNG12, UBE2S, TROAP, KIF18B, MCM2, PLK1, CDC25C, KIFC1, RACGAP1, PTTG1, TPX2, SPAG5, KIF4A, TRIP13, TOP2A, CENPA, CDCA3, GINS2, DUSP4, TIMELESS, NEK2, ZFP36L2, TMEM106C, UBE2C, ESPL1, HNRNPAB, BUB1B, PRC1, KIF18A, CSE1L, FANCI, MELK
Column: cin-12-2013-031.nxml--Loi_Desmedt_Sotiriou
Caption: subnetwork enrichment include E2F4 as the top ranked regulator of expression, followed by FOXM1 (**Table 4**)  Top 10 transcription factors ranked by significance of subnetwork enrichment among 44 genesE2F4FOXM1E2F1BRCA1TP53MYBL2MASTLCCAAT factorsE2F6CDC5L

Genes (9): E2F4, TP53, FOXM1, E2F1, CDC5L, BRCA1, E2F6, MASTL, MYBL2
Column: cin-12-2013-031.nxml--Expression; cin-12-2013-031.nxml--Gene_set_seed

Paper: PMC3579429
